Source: Rummagene, which extracts columns of genes from supplementary tables. Genes are given as human symbols even where the study used another organism, and not in the table's order.

Genes (11): ADORA1 ADORA2A ADORA2B ADORA3 ENPP1 ENPP2 ENPP3 ENTPD1 ENTPD5 GAPDH NT5E
Column: DataSheet_1.docx-1-Target
Caption: medical conditions including hypertension, diabetes, and obesity, consistent with previously published studies (24, 25). **Supplementary Table 1**  Click here for additional data file

Paper: PMC9562777
